Paper: PMC10585865
Gene lists read by software from the paper's tables and supplementary files (Rummagene). Names were converted to human gene symbols, whatever the organism studied; row order is not kept.

Column: 12964_2023_1312_MOESM1_ESM.docx-3-DC_migration
Caption: received antitumor therapy prior to tumor resection. Patient clinical characteristics are summarized in Table S**1**  Additional file 1: Table S1. Clinical characteristics of six HPSCC patients in this study. Table S2. Basic information of single-cell RNA sequencing. Table S3. Signature genes used to define M1, M2, angiogenesis, and phagocytosis phenotypes, related to Fig. 6. Table S4. Signature genes used to define activation, migration, and tolerogenic phenotypes, related to Fig. 7
Genes (38): NUDT17, GYG1, GYG2, CDKN2B, TMEM123, INSM1, BMP2K, SLC22A23, STAP2, FAH, HIVEP1, OGFR, IL15RA, DAP, ENO2, ITGB8, CLU, ADCY6, GPR52, NET1, SLCO5A1, ZC2HC1A, SERINC5, SAMSN1, RNF115, EXTL1, CNR2, ARHGAP28, ANXA3, PCGF5, ANKRD33B, SOCS2, CNR1, RABGAP1, PHF24, CCSER2, IL15, ADORA2A

Column: 12964_2023_1312_MOESM1_ESM.docx-3-DC_tolorgenic
Genes (13): CD274, ANXA1, IRF1, STAT3, CCR7, SOCS2, ENTPD1, STAB1, IL10, IDO1, IRF2, FTL, IL27
